Paper: PMC4780477
Gene lists read by software from the paper's tables and supplementary files (Rummagene). Names were converted to human gene symbols, whatever the organism studied; row order is not kept.

Column: CG-17-70.nxml--Gene
Caption: **1**  Main Single Gene Mutation associated with Vesi-coureteral refluxGATA3SALL1Eya1Kal1PAX2HOXA13NIPBL
Genes (5): NIPBL, PAX2, SALL1, HOXA13, GATA3
